Paper: PMC9868910
Source: Rummagene, which extracts columns of genes from supplementary tables. Genes are given as human symbols even where the study used another organism, and not in the table's order.

Column: fnut-09-1012961.nxml--Genes
Caption: the protein interaction. INS, PIK3R1, FOXO1, and AKT2 showed strong interactions (Figure 4A and **Table 2**)  The degree of key genes for type 2 diabetes mellitus (T2DM)STAT3EGFRINSPIK3R1MAPK1FOXO1PIK3CATNFESR1CASP3AKT2MAPK8IGF1RMTORAR
Genes (15): AKT2, AR, CASP3, EGFR, ESR1, FOXO1, IGF1R, INS, MAPK1, MAPK8, MTOR, PIK3CA, PIK3R1, STAT3, TNF
